Paper: PMC4768801
Gene lists read by software from the paper's tables and supplementary files (Rummagene). Names were converted to human gene symbols, whatever the organism studied; row order is not kept.

Column: v1.xml-Table_1-Human_gene
Genes (10): SLC4A1, SLC4A10, SLC4A11, SLC4A2, SLC4A3, SLC4A4, SLC4A5, SLC4A7, SLC4A8, SLC4A9
